Paper: PMC9329688
Gene lists read by software from the paper's tables and supplementary files (Rummagene). Names were converted to human gene symbols, whatever the organism studied; row order is not kept.

Column: Table_1.docx-0-Gene
Caption: Biosystems, Foster City, CA, USA. The primers used in this study are listed in **Table S1**  Click here for additional data file
Genes (7): SLC2A1 SLC2A2 SLC2A3 SLC2A4 SLC2A5 SLC5A1 SLC5A2
